Gene lists read by software from the paper's tables and supplementary files (Rummagene). Names were converted to human gene symbols, whatever the organism studied; row order is not kept.

Genes (28): ACBD3, AKAP1, AKAP10, AKAP11, AKAP12, AKAP13, AKAP14, AKAP17A, AKAP19, AKAP5, AKAP6, AKAP7, AKAP8, AKAP9, CBFA2T3, CMYA5, EZR, LDB3, MAP2, MYRIP, NBEA, NF2, PALM2AKAP2, PCNT, RAB32, SPHKAP, SYNM, TNNT2
Column: JGP_201311020.nxml--Gene_name
Caption: subject to alternative splicing, such that >70 functionally distinct AKAP proteins have been identified. **Table 1**  Known AKAPs and their binding partnersAKAP1AKAP2AKAP5AKAP6AKAP7AKAP8AKAP9AKAP10AKAP11AKAP12AKAP13ARGEF2EZRMAP2CMYA5SPHKAPSYNMTNNT2LDB3C2orf88PCNTWASF-1ACBD3NBEAAKAP14CBFA2T3RAB32MYRIPNF2AKAP17A

Paper: PMC3874566
